Source: Rummagene, which extracts columns of genes from supplementary tables. Genes are given as human symbols even where the study used another organism, and not in the table's order.

Genes (36): ACP5, CCDC200, CDC42BPG, CDRT4, CEND1, CLDN7, COL1A1, ELAVL3, FABP5, FGR, FRG2, GAGE5, GALR2, GIPC3, HCN4, HCST, HSD17B6, IL32, LIMS4, LMTK3, MPZ, MUC22, MYBPC3, NEDD8-MDP1, NHLH1, NPTX2, PDGFRA, PDLIM1, PLK2, RPL17-C18orf32, RPL3L, ST20-MTHFS, SYNJ2BP-COX16, TMEM31, ZNF559-ZNF177, ZNF582
Column: 41419_2019_Article_2071.nxml--Symbol
Caption: AN3 CA cells treated with ActD. The top 50 upregulated genes were listed, including IL3**2**  The RNA-seq dataGAGE5NEDD8-MDP1LOC554249RPL17-C18orf32FAM90A27PLOC100506860LOC541473ATP6V1G2-DDX39BGOLGA6L3LOC100287834HCSTARL2-SNX15FABP5TMEM31RPL3LSYNJ2BP-COX16LINC00854ACP5LIMS4NPTX2GALR2LOC79999PDLIM1CDRT4FRG2HSD17B6CLDN7NHLH1SENP3-EIF4A1GIPC3MPZRNU6-1HCN4MYBPC3STX16-NPEPL1ST20-MTHFSZNF559-ZNF177FGRGGT8PMUC22ZNF582LMTK3IL32ELAVL3LOC286059CEND1PDGFRACDC42BPGCOL1A1PLK2

Paper: PMC6828743
